Paper: PMC9957346
Source: Rummagene, which extracts columns of genes from supplementary tables. Genes are given as human symbols even where the study used another organism, and not in the table's order.

Column: genes-14-00399.nxml--Unnamed_2
Caption: This assertion may be supported by reported GJB2 variants on the gnomAD population database (**Table 2**)  Founder variant(s) gene constraint metrics extracted from genome aggregation databaseGJB2GJB6GSDMECDH23CLDN14MYO15APDZD7EYA4PJVKTMC1KCNQ4TMPRSS3TMIEOTOF
Genes (10): PJVK, TMC1, TMPRSS3, GSDME, PDZD7, GJB2, MYO15A, OTOF, CLDN14, EYA4

Column: genes-14-00399.nxml--Unnamed_3
Genes (14): PDZD7, GJB2, CDH23, OTOF, EYA4, PJVK, TMPRSS3, TMIE, KCNQ4, CLDN14, GJB6, MYO15A, GSDME, TMC1
